Paper: PMC10018273
Gene lists read by software from the paper's tables and supplementary files (Rummagene). Names were converted to human gene symbols, whatever the organism studied; row order is not kept.

Column: Supplementary_Data3.xlsx-Table_SII-Unnamed_38
Caption: P<0.05 and changed ratio >0.2 was applied to identify RASEs with a high confidence (**Tables SII**)  Supporting Data
Genes (377): AAAS AARSD1 ABCA3 ABCC10 ABCC3 ACACB ADARB1 ADAT2 ADGRB2 AFMID AGRN AHRR ALCAM ALDOA ALG10B ALPL ANAPC11 ANGEL1 ANK3 ANKRD26 ANKS6 ANXA2 AOPEP AP2S1 APLP1 APTX ARFRP1 ARHGDIA ARHGEF10L ARHGEF2 ARMC9 ATG13 ATG16L2 ATP2C1 ATP5PF ATRX B3GALNT2 B4GALT2 B4GALT3 B4GALT7 BCAS3 BCL9L BCORL1 BLVRA BMP1 BRWD3 C18orf32 C2CD5 C5orf24 C8orf58 CA5B CACNB3 CAPN15 CARHSP1 CASK CCDC32 CCND1 CD59 CDK18 CDK20 CELF1 CELSR1 CELSR2 CEP70 CEP72 CGGBP1 CHD3 CHEK1 CHEK2 CHID1 CHLSN CHRM3 CHRNA5 CIT CLASP1 CLIP1 CNOT8 COBL COL16A1 CPSF1 CRISPLD2 CSGALNACT1 CSNK1E CTPS2 CUL4A CYB561D1 DAG1 DALRD3 DCAF16 DDIAS DENND3 DENND5A DGUOK DIP2C DIS3L2 DLG5 DMAP1 DMXL1 DNAJA4 DNAJB14 DNAJC17 DOCK4 DOK4 DPP8 DTWD1 DTX3 DUSP22 EFHC1 ENO3 ENOSF1 ERI2 ETS1 ETV1 FADS1 FAM227B FAM3A FBXO33 FBXO38 FBXO44 FDPS FGFR3 FIGNL1 FIZ1 FKBP7 FLYWCH1 FNBP1 FPGS GCC2 GDPD5 GGCT GIGYF2 GOLGA3 GOLT1B GPBP1L1 GRB7 GREB1L GRK6 GSE1 GSTT2B GULP1 HACL1 HAGHL HEATR6 HECTD2 HENMT1 HIP1R HLA-C HNMT HPS5 HS6ST2 IFIT3 IFT81 IFTAP IKBKG IL15 IL32 IL6ST IMMP1L IP6K2 IRF3 ITPR1 KCTD17 KIAA0753 KIAA0825 KIF13A KIZ KLC1 LCLAT1 LDLRAP1 LIFR LMO7 LPGAT1 LRP8 LRRC37A MAGI3 MAPK7 MAPT MATR3 MECOM MGAT1 MICALL1 MMP17 MMP24 MPI MROH6 MRPL45 MSANTD3 MTHFD1L MTHFSD MTMR2 MTRF1 MVK MYO5A NAB1 NASP NBN NBPF10 NBPF12 NBPF19 NBR1 NCBP2 NDUFB11 NIPA1 NKTR NME4 NOS1AP NPHP4 NPIPB4 NR1H3 NUMA1 OBSCN OCIAD1 ODR4 PACRGL PARL PARPBP PATZ1 PCBP4 PCGF1 PDE2A PGAP2 PGPEP1 PHB2 PHF3 PIMREG PISD PKM PLA2G4C PLEKHA8 POGLUT1 POLD3 POLG2 POLR1G POLR2J PPOX PPP1R15B PPP1R26 PPP2R2A PPP4C PPP6R2 PRC1 PRDM5 PRNP PRPF31 PTAR1 PTBP2 PTER PTGR2 PTK2 PTPA QTGAL RAB42 RAB5C RAD51D RAD54L RANBP3 RAP1B RAP1GAP2 RAPGEFL1 RASSF2 RBMS2 RBPJ RECK REV3L REXO4 RFX1 RGS3 RGS5 RHOT2 RNF213 RNF24 RNF34 RNF7 RPRD1A RPS18 RRAGB RRM2B RTCA RTEL1 SAMD4A SAMD4B SBK3 SCAF11 SCMH1 SCML1 SEC31A SEMA4D SIPA1 SIRT2 SKA2 SLC25A14 SLC29A1 SLC8B1 SMARCA4 SMUG1 SON SPECC1 SPICE1 SPIDR SPINK13 SPPL2A SREBF1 SRSF10 ST3GAL3 STARD4 STAU2 STRADA SUMF2 SUPV3L1 SYCP2 SZRD1 TAF15 TANGO2 TARBP2 TASOR2 TBC1D1 TBC1D14 TBC1D19 TBC1D3D TBCEL TCF25 TCF7L2 TFR2 TGFBR3 TIPARP TJAP1 TKFC TMBIM1 TMEM161B TMEM243 TOP6BL TOPORS TPGS2 TREX1 TRIM37 TRIM4 TRIT1 TRMO TRMU TSPAN1 TSPAN4 TTBK2 TTC3 UBA52 UBE2E2 UBR2 UBTF URI1 UROD USP8 VPS9D1 WARS2 WASHC2C WDR20 WDR27 WDR37 WDR62 YIF1B YJEFN3 ZBTB18 ZFX ZMYM5 ZNF10 ZNF138 ZNF155 ZNF195 ZNF202 ZNF217 ZNF26 ZNF462 ZNF621 ZNF655 ZNF707 ZNF714 ZNF821 ZNG1E ZSCAN2

Column: Supplementary_Data3.xlsx-Table_SIII-Unnamed_28
Caption: P<0.05 and changed ratio >0.2 was applied to identify RASEs with a high confidence (**Tables SII**)  Supporting Data
Genes (147): ABHD12B ABHD14B AMT ANK1 ANO8 AP5Z1 ARRDC1 ATP8B1 BAIAP3 BIN1 BRPF1 C10orf90 CCDC88A CLDN5 CNKSR1 COG1 COL4A3 COL4A5 CYP1A1 CYP3A5 CYP3A7-CYP3A51P DAPK2 DENND2B DERL3 DGAT1 DLEC1 DNAAF10 DNAH10 DUOX1 DUSP18 EMC10 ERMAP ESYT3 EXOC3L1 EYS FAM13A FAM151A FBLN7 FBXL12 FGFR3 FHIP2A FRMD5 FUOM GCDH GFPT2 GLS2 GPATCH2 GPD1 GPER1 GZMM HAUS5 HECW1 HSPA4 IL12RB2 IL17D ILK INPPL1 IRX4 JAGN1 KCTD19 KIAA0586 KIAA1755 KIF9 KREMEN1 LAMA3 LAT2 LGALS2 LRRC46 MAP4K2 MATN3 MC1R MCF2L MELTF MESD MFSD12 MFSD2A MFSD6 MIA3 MTSS1 MYH10 NAALAD2 NLRC5 NOP16 NOXA1 NPNT NRBP2 NUP37 NUTM2D NWD1 P2RX2 PFN2 PHTF1 PITPNM1 POLR2F PPFIA3 PRDM16 PTPRCAP PZP RAB15 RABL2A RABL2B RASGRP1 RCBTB1 RHD RIT1 RMDN2 RNASET2 ROBO4 RYR3 SBF1 SCML2 SCOC SCYL3 SEH1L SEMA3B SEMA4G SHOC1 SLC13A4 SLC33A2 SLC39A8 SLC9C1 SPATA1 SPTBN5 STK16 SYCP2 TAF15 TCF7L2 TEX14 TMEM143 TMEM217 TMEM25 TMEM67 TMEM88 TMPRSS4 TMPRSS9 TRIM45 TRPM2 TTN TUBG2 USP21 VASH2 VCF2 WDR11 ZFYVE1 ZNF419 ZNF747 ZSCAN31

Column: ol-25-04-13731.nxml--Gene_name
Caption: FDPS-OE HOS cells for selected DEGs. The primers for RT-qPCR analysis are listed in **Table I**  Reverse transcription-quantitative PCR primers used for gene expression and alternative splicing quantificationGAPDHFDPSBMP1SEMA4DANXA2SIRT2
Genes (6): ANXA2 BMP1 FDPS GAPDH SEMA4D SIRT2
